Paper: PMC11899562
Source: Rummagene, which extracts columns of genes from supplementary tables. Genes are given as human symbols even where the study used another organism, and not in the table's order.

Column: cancers-17-00725.nxml-Table_1-Gene
Genes (11): APC, CREBBP, EGFR, FAT1, KMT2D, KRAS, NF1, NOTCH1, PTEN, RB1, TP53

Column: cancers-17-00725.nxml-Table_2-Biomarker
Genes (9): ALK, BRAF, CD274, EGFR, ERBB2, KRAS, MET, RET, ROS1
